Gene lists read by software from the paper's tables and supplementary files (Rummagene). Names were converted to human gene symbols, whatever the organism studied; row order is not kept.

Genes (183): RPL35A, PPP1CB, SERPINB8, RPS17, RPS20, SARS2, IL4I1, RPL38, STXBP2, RPS4X, RAN, TKT, AHSG, UBE2I, UBA2, RPL19, RABGAP1L, HSPE1, RANBP1, MRPS21, PSMD2, NPM3, ALDH5A1, RPL27, BCAT1, FBLN2, MYH9, RPSA, YBX3, ERP44, EEF1E1, RPS14, GAR1, SNRPD3, PTMA, RPS18, SEH1L, DAD1, POLE3, MRPL14, ARF6, CDKN2AIP, SCPEP1, SNRPD2, ATP6V1E1, PAFAH1B3, RPL13A, RPL22, SCAMP2, RPL18A, EHD4, RRBP1, PRDX3, PLS3, EXOSC2, YARS1, ECI1, PLEC, RPS3, GLO1, FBP1, PTRH2, ACADM, SET, EIF2S1, EIF3K, ILF2, AKR7A2, PGP, BAG2, MRPL17, ANP32E, FN1, TOMM22, MPDU1, MRPS16, MRPL19, RBM8A, EIF3J, GLUL, RPS9, PGRMC2, CDK2, IL16, EXOSC7, ARL2, SLTM, NSFL1C, GMFG, MRPS23, ANXA1, FKBP3, GAPDH, NIBAN1, RPL12, VDAC3, CHMP4A, RPS25, ACAA2, DR1, EXOSC1, RPL11, ETFB, PEX11B, UBE2M, PSMB5, NDUFAF3, MCM2, SF3B1, STMN1, CHCHD1, MRPS34, EMC2, NUP43, LSM2, MRPL20, NDUFA2, MRPS28, FAU, IBA57, SERPINF1, HEXB, ARHGAP17, DCK, MRPL53, RPS8, SLIRP, ZNF706, RPL36, CCAR2, PPIL1, FAM120A, CRYZ, MRPL12, RABL6, SRM, RPS16, ATP6V1H, GHDC, HK3, EXOSC6, VAPB, MCM6, ANXA11, ALOX5, CRKL, BCL2L13, SDF2L1, RPS12, CIAO2B, TIMM13, RPS13, MTHFS, NUBP2, SERPINC1, LSM4, DCTPP1, POLDIP2, HYPK, RPL18, GET4, ANP32A, LDHA, PPP1R11, COA6, RPL27A, SRSF11, MSN, STK4, DNAJA1, EXOSC3, CHTOP, ERH, CHRAC1, GADD45GIP1, HACD3, DERL1, MRPL18, TP53RK, MRPL49, SAFB, FLNA, DPYSL3
Column: 41408_2023_931_MOESM1_ESM.docx-1-Table_S2_190_proteins_were_differentially_expressed_in_tumor_tissue_of_relapsing_and_treatment-sensitive_patients_when_using_p_0_05_n_64_2
Caption: a pretreatment serum sample available. A detailed description of inclusion criteria is specified in **Supplementary Methods**  Supplement material

Genes (18): FGL1, F8, ANG, FCN3, ADAMTSL4, CFHR3, PLTP, APOC2, FABP5, SERPINE1, FBN1, DNAJB11, SAA1, OAF, ITIH3, LTF, CETP, DKK3
Column: 41408_2023_931_MOESM1_ESM.docx-5-Table_S10_20_proteins_were_differentially_expressed_in_serum_samples_from_relapsing_and_treatment-sensitive_patients_when_using_p_0_05_2
Caption: a pretreatment serum sample available. A detailed description of inclusion criteria is specified in **Supplementary Methods**  Supplement material

Paper: PMC10603067
